Paper: PMC12602708
Source: Rummagene, which extracts columns of genes from supplementary tables. Genes are given as human symbols even where the study used another organism, and not in the table's order.

Column: 41420_2025_2807_MOESM7_ESM.docx-0-Marker
Genes (16): THBD CD19 NCAM1 CD27 CD14 IL2 CD163 FCGR1A FUT4 CD40 PTPRC CD28 MRC1 CD80 TNFRSF11A CD209

Column: 41420_2025_2807_MOESM8_ESM.docx-0-Gene
Genes (15): TNFRSF11A CSF1R IRF8 CCL2 HMBS IRF5 CTSK STAT1 NFKB1 IL1B HES1 TNF MERTK STAT6 NFATC1
